Source: Rummagene, which extracts columns of genes from supplementary tables. Genes are given as human symbols even where the study used another organism, and not in the table's order.

Genes (17): PTP4A1, TGFB3, ZEB1, SPP1, GNG11, CAMK2N1, VCAN, TWIST1, BMP7, TMEFF1, MAP1B, VPS13A, STEAP1, IGFBP4, FZD7, FN1, ZEB2
Column: Image_1.pdf-0-Higher_expression

Genes (14): KRT14, EGFR, IL1RN, AKT1, TSPAN13, CALD1, GSK3B, CDH1, F11R, KRT19, FGFBP1, MST1R, BMP1, KRT7
Column: Image_1.pdf-0-Lower_expression

Paper: PMC11150866
